Paper: PMC8047310
Gene lists read by software from the paper's tables and supplementary files (Rummagene). Names were converted to human gene symbols, whatever the organism studied; row order is not kept.

Column: fonc-11-579286.nxml--Gene
Caption: as amino acid metabolism, GSH metabolism, iron metabolism, and lipid metabolism (Figure 1 and **Table 1**)  Regulators of ferroptosisAmino acid and GSH metabolismGCLG6PDPGDSLC7A11Knockout hinders erastin-induced ferroptosisGLS2GOT1Iron metabolismTFR1DMT1NCOA4FPNLipid metabolismACSL4LPCAT3LOXKey regulatorsGPX4FSP1NFE2L2TP53Suppresses ferroptosis
Genes (14): ACSL4, G6PD, GLS2, GOT1, GPX4, LOX, LPCAT3, NCOA4, NFE2L2, PGD, SLC40A1, SLC7A11, TFRC, TP53

Column: fonc-11-579286.nxml--Inhibitor
Genes (6): HSPA5, LONP1, NFS1, SCD, SLC7A11, VHL
